Source: Rummagene, which extracts columns of genes from supplementary tables. Genes are given as human symbols even where the study used another organism, and not in the table's order.

Genes (454): MT-ATP6 CORO2B ZW10 LSR COL4A3 EEIG2 FMN1 MISP GADD45B RPSA2 TRIB3 GK5 QDPR ZBED8 MT-CO3 DENND11 MAD2L1 NES TCF4 GXYLT1 CNNM4 C6orf132 SYPL1 SDC4 MAFK RPL39 INSYN2A TRIML2 CDH1 LAYN ARHGAP31 ZFR COMMD5 PCLO DSC2 CA8 TMEM79 LRATD2 PLPP6 ARL2BP CPNE1 ANKRD36C ADAMTS15 CHST14 HSDL2 ARL2 UQCRQ MESD LCOR LIME1 ZNF248 ZNF469 IL6R TOMM20 RPL9 RBIS TPGS2 LONP1 SULT1A4 WBP4 SPTBN2 BMPER CTTN AREG RPL17 ZNF629 PLEKHF1 CYP2S1 KIFC2 HPSE PTCH1 SART1 COX10 NUDCD3 PPL MLLT11 SLC5A6 RGS19 PAQR8 RPL12 HIKESHI ATP5ME ZNF41 RPS7 CASP7 RNF5 MAD1L1 MT-ND3 MKNK2 MAP1A MTM1 FBXW10B LRRC8B MUC16 ELFN2 HELZ2 RSL24D1 LMNTD2 PA2G4 PSME3 SDK2 CFAP20 RPS18 ZNF514 DUS1L VAMP3 TMEM87B ZNF761 NPR3 WNT9A C14orf119 CNOT12 CGNL1 SLC4A4 KLF11 ITGB6 FHL1 ATP1A3 TCF3 STK17B CTXN1 DNAAF9 RCC1L RPS6KA5 TC2N ZNF76 AMH LMTK3 SMCHD1 TM4SF20 RPL10 RHOB G3BP2 MMP24 TMEM184A NOXA1 ADGRE1 ZFP90 MET ANKRD36 ZNF594 HEXIM1 MLF1 EDN2 NOLC1 DLK2 COX7B C1RL MSRB3 NEIL1 COXFA4 CCDC107 FHDC1 EPOR ACADVL OGFR B4GALT3 RPS3A NDUFS2 PLA2G4C IFT27 POLR2D BCAS4 RUFY2 SYT12 WDR83OS SPINT1 UCN2 TMEM97 PIK3R3 L3MBTL1 MIX23 CDC42BPG PGAP6 SLC46A3 RPL31 CRELD2 MYPN POLR2H MT-ND4L CARD11 ATP5F1E ATPSCKMT PPP1R9B MAD2L2 ZSWIM9 ZNF706 ZCCHC3 LIN28B TRIM31 SLC24A1 TMA7 GOLGA2 TPM4 ZNF664 MED19 RHOV ATXN7L3B NPDC1 PRUNE1 SMOC1 MCRIP2 ZBTB47 EPS8L1 FSD1 DPH2 ZDHHC18 CCL5 PCNX3 PDCD6 ZNF33A CNIH1 NHSL1 THBD EIF5AL1 ERO1A WSB2 RPS27A CPT1C PIP4K2C ITGAL ZBTB42 CX3CL1 MAGED4B CXCL16 VPS9D1 MAP7 STK38 GOLGA3 SENP3 ZNF841 ACTA2 LDLRAD3 PSD3 CHAC1 MED28 IMPDH1 UQCR11 IL11 DPAGT1 OST4 TINCR INAVA GLUD2 ZNF678 COL4A4 TLCD2 APOBEC3B ZNF512B RASSF7 TMEM37 GANAB MAGEF1 ZNF165 HECTD3 KIF1C CLIP1 GPHRA OSBPL5 SAMD9L THSD7A CEP164 SQSTM1 ELP1 RPL35A ARHGAP26 EAF1 VEZT RABEP2 MYO18A ZNF467 MYEOV CLDN15 JAM3 PEX11B MAP2K4 B4GALT1 RUNX3 PTPMT1 PTK2B SPATA6L IGFBP4 MDH1 STX12 RPS20 RPL6 COPS9 R3HCC1 PDE7B SLAIN2 SCAND1 ADPRHL1 FCGBP CENPM CEBPD HOXB5 RPS6KA4 FSCN2 MRPL45 ZNF227 KLF2 F8A1 RPL26 BICD2 URGCP RAB35 FGFR3 SMN2 PGBD1 STX1B EVPL LZTFL1 CCNG1 MAP3K10 SLC33A1 C6orf47 ZFP14 TOR4A PLA2G12A RAD23A SPCS2 ZNF875 TRIOBP HES7 CXCL1 RPL41 KRABD2 DENND5A CRB3 MT-CO2 PTGER4 RPL23 ZKSCAN1 SUFU EPDR1 CCDC9 RABL6 PGM2L1 DCAF7 ZNG1E TMEM209 TTYH2 FTL RPL22L1 ADCY6 BICRA RBPJ PGAM1 RPS2 DLG5 FOXRED2 SNX12 SEMA7A ELK3 FGG CCNE2 RHOG LGSN COL5A2 CLCN4 ZNF783 SHC2 ATG4D CMTM1 SYNJ2BP ISOC1 MUC5AC CFAP68 SHLD2 RRBP1 CCL2 PTAFR UQCRH MFN1 VGF FOXP4 CYP4V2 LRRC45 MYPOP PHLPP1 RPL35 RPS12 NYAP1 HABP4 B4GALT5 STOM TMOD2 CCNC KCNK3 RPSA ZNF140 CDRT4 ALS2CL NDRG2 RBPMS2 TBC1D10B SLC35D4 DLL3 FKRP PLEKHA8 SLC36A1 SAMD11 MUC5B RAMACL ZCCHC24 STK33 SMIM13 PFDN2 ZNF589 RPS17 SEMA3B CEACAM6 POLR3GL SLC4A5 SMARCD1 LRRC49 TMEM64 RRS1 CDC42 COL1A1 MT-ATP8 PTGS2 FBF1 TRAF1 AIF1L TOMM34 BAHD1 IFNLR1 RBFOX2 CCDC80 GRIPAP1 UBE2S SRGAP2C RPL27A COL7A1 ZNF33B KHNYN IL1R1 COX6B1 ZNF354A PLXNB1 MLEC EDEM3 ANKRD46 SACK1A CLP1 EMC6 JMY BIRC7 RPS15A SGSM1 SIPA1L2 ZNF18 DLG3
Column: 13046_2023_2723_MOESM2_ESM.xlsx-dysregulated_genes_-Supplementary_Table_S2_Dysregulated_genes_after_silencing_circZFR
Caption: were used as internal standards. Primers and oligonucleotide sequences are listed in Supplementary Table **S1**  Additional file 2: Supplementary Table S1-S2.xlsx

Paper: PMC10351155
